Paper: PMC3637211
Source: Rummagene, which extracts columns of genes from supplementary tables. Genes are given as human symbols even where the study used another organism, and not in the table's order.

Column: pone.0062451.s004.docx-0-Probe
Caption: computed SPARC7, which was composed of 53 genes with absolute correlation >0.7 with SPARC (**Table S3**)  SPARC7 gene list. (DOCX)  Click here for additional data file
Genes (53): ADAM12, AEBP1, ASPN, C1QTNF3, C1QTNF6, CMTM3, COL10A1, COL12A1, COL1A1, COL1A2, COL3A1, COL5A2, COL6A3, COPZ2, CRISPLD2, CTHRC1, CTSK, DACT1, DKK3, ECM2, EFEMP2, FAP, FIBIN, FSTL1, GLT8D2, HTRA1, ITGBL1, LAMB1, LOXL1, LRRC15, MMP2, MSRB3, MXRA5, NDN, NID2, NUAK1, P4HA3, PCOLCE, PDGFRB, PDGFRL, PLPP4, PODN, POSTN, SERPINF1, SFRP2, SPARC, SPON1, SRPX2, SYNDIG1, THBS2, TMEM204, TSHZ3, ZCCHC24

Column: pone.0062451.s005.docx-0-Gene_Symbol
Caption: List of common genes between SPARC7 and stroma-related modules. A) SPARC7– Stroma1 (DCN), n = 27; B) SPARC7– Stroma2 (PLAU), n = 5.(DOCX)  Click here for additional data file
Genes (27): ADAM12, AEBP1, ASPN, C1QTNF3, COL10A1, COL1A2, COL3A1, COL5A2, COL6A3, COPZ2, CTSK, DACT1, ECM2, FAP, HTRA1, ITGBL1, LOXL1, MMP2, NDN, PCOLCE, PDGFRB, PDGFRL, POSTN, SERPINF1, SPARC, SPON1, THBS2

Column: pone.0062451.s005.docx-1-Gene_Symbol
Caption: List of common genes between SPARC7 and stroma-related modules. A) SPARC7– Stroma1 (DCN), n = 27; B) SPARC7– Stroma2 (PLAU), n = 5.(DOCX)  Click here for additional data file
Genes (5): ADAM12, COL3A1, COL5A2, FAP, PDGFRB

Column: pone.0062451.s002.xlsx-Sheet1-Unnamed_2
Caption: immune2 [STAT1] [23], [24] and stroma-related gene modules (stroma1 [DCN], stroma2 [PLAU]) [23], [25]. **Table S1**  The list of genes in the different gene modules. (XLSX)  Click here for additional data file
Genes (491): ABCA6, ACAN, ACP5, ADA2, ADAM12, ADAMDEC1, ADGRA2, ADRM1, AEBP1, AHSA1, AK5, ANG, ANGPTL2, ANKRD46, APLP1, APOC1, AQP1, ARB2A, ARHGAP11A, ARHGAP15, ARHGDIB, ASPM, ASPN, ATAD5, ATP5IF1, ATP6V1B2, AUNIP, AURKA, AURKB, AZIN1, BASP1, BBS1, BCKDHB, BCL3, BICD2, BIRC3, BIRC5, BLM, BMP1, BORCS6, BST2, BTN3A2, BUB1, BUB1B, C1QA, C1QTNF3, C1R, C1RL, CACNA2D3, CADM1, CALD1, CAP1, CAV1, CCHCR1, CCL5, CCL8, CCNA2, CCNB1, CCNB2, CCNE2, CCRL2, CCT5, CD2, CD3G, CD40LG, CD48, CD69, CDC20, CDC25A, CDC6, CDC7, CDCA3, CDCA4, CDCA8, CDH11, CDH5, CDK2, CDKN3, CENPA, CENPE, CENPF, CENPN, CENPU, CEP55, CHCHD2, CHMP1A, CKAP5, CKS1B, CKS2, CLEC4A, CMC2, CNIH4, COIL, COL10A1, COL1A2, COL3A1, COL5A2, COL6A1, COL6A3, COPZ2, COQ2, CPNE1, CSTF2, CTDSP1, CTSA, CTSC, CTSK, CX3CR1, CXCL10, CXCL11, CXCL9, CYBRD1, CYTIP, DACT1, DBN1, DCN, DDAH2, DDR2, DDX39A, DDX56, DHTKD1, DHX58, DIRAS3, DKK2, DLGAP5, DLX2, DNAL4, DNASE1L1, DOCK1, DONSON, DPYSL3, DSCC1, DST, DTYMK, DUSP6, EBI3, ECM2, EEF1B2, EFNA1, EIF4A3, EIF6, EMG1, ENC1, ENOX1, EPB41L2, EPHB4, EPYC, ERCC6L, ERMAP, ESD, ESPL1, ESRP1, ETV7, EXO1, EXOSC4, F3, FADD, FAP, FASLG, FBLN1, FBN1, FCER1A, FCGBP, FEN1, FGL2, FIRRM, FKBP14, FMOD, FOS, FOXM1, FRY, FRZB, FST, FZD4, GALC, GAS1, GAS6, GCAT, GEM, GFPT2, GGH, GINS2, GINS3, GLB1, GLRX, GLRX2, GMPS, GNAZ, GNG11, GNG12, GPHRB, GPR171, GPR18, GPR183, GREM1, GTSE1, GZMK, H2AX, H2AZ1, HCLS1, HERC5, HERC6, HJURP, HLA-F, HMBOX1, HMGB3, HMMR, HNRNPA2B1, HOXB6, HPRT1, HSD17B10, HSF1, HTRA1, IDO1, IFI30, IFI44L, IFI6, IFIT3, IFIT5, IFITM1, IFT46, IFT88, IGF1, IGSF6, IL18, INSIG1, IPCEF1, IRF1, IRF8, ISG15, ISLR, ISOC2, ITGB2, ITGBL1, JHY, JMJD4, JPH2, KERA, KIF11, KIF14, KIF15, KIF20A, KIF2C, KIF4A, KIFC1, KIZ, KLRC3, KLRK1, KPNA2, LACTB2, LAG3, LAMB2, LAMP3, LAPTM4B, LAPTM5, LAS1L, LETM1, LHFPL6, LILRA4, LIMCH1, LMNB1, LMNB2, LOXL1, LPAR6, LRP1, LRRC17, LRRC59, LY9, LYZ, MAD2L1, MCM10, MCM2, MCM3, MCM4, MEF2A, MELK, MFAP2, MKI67, MMP11, MMP14, MMP2, MMP3, MPHOSPH8, MRGBP, MRPL58, MX1, MX2, MXRA8, MYBL2, MYO1B, MYO9A, NBL1, NCAPG, NCAPH, NDC80, NDN, NDUFS1, NEIL3, NEK2, NID1, NKRF, NMI, NOL8, NR2F2, NUDT1, NUP155, NUSAP1, OFD1, OGN, OIP5, OLFML2B, OLFML3, ORMDL2, OS9, OSMR, P2RX5, PARPBP, PARVA, PCOLCE, PDGFB, PDGFRB, PDGFRL, PDLIM3, PDLIM7, PELI2, PER1, PIGV, PIM2, PIMREG, PIR, PKMYT1, PLA2G7, PLAC8, PLAU, PLK1, PLSCR4, PLXDC1, POLD1, POLQ, POLR2D, POSTN, PPP1R15A, PRC1, PRIM1, PSME1, PTPN7, PTTG1, PUF60, RAB5IF, RAB8A, RACGAP1, RARRES2, RASGRP1, RBMS3, RCE1, REC8, RFC4, RFX5, RIGI, RIPPLY3, RNASEH2A, RPL18, RPP38, RPS27A, RPS6KB2, RRM2, RRS1, RSAD2, RTP4, RUNX1T1, RUVBL1, S100P, SCAPER, SCNN1B, SDS, SECTM1, SEMA5A, SERPINF1, SERPINH1, SESN1, SF3B2, SFRP4, SH2D1A, SHCBP1, SHMT2, SIRT3, SLC26A3, SLC2A1, SLC39A4, SLC7A5, SLIT2, SNAI2, SNRK, SNRPC, SNRPD3, SNX1, SNX10, SORBS1, SOX17, SP140, SPAG5, SPARC, SPARCL1, SPOCK2, SPON1, SPP1, SPRY1, SPRY2, SS18L1, STAB1, STARD13, STAT1, STAT4, STEAP1, STIL, STMN1, STRAP, SUPV3L1, SUV39H1, TACO1, TAGLN, TAP1, TARP, TFEC, TFPT, TGFB2, TGFB3, TGFBR3, TGIF2, THBD, THBS2, THOP1, THY1, THYN1, TIMELESS, TIMM10, TK1, TLR3, TMC5, TMEM177, TMEM204, TNFRSF12A, TNFRSF17, TNS2, TOMM34, TPD52L1, TPST2, TPT1, TPX2, TRAF3, TRAM2, TRIM22, TRIM24, TRIM33, TRIP13, TROAP, TRPM2, TSEN34, TTF2, TTK, TUBA1B, TUBA1C, TUBG1, TYMS, UBD, UBE2C, UBE2N, UBE2S, UBL5, UCKL1, ULK1, VAV1, VCAN, VDR, VTCN1, VWA5A, WDR19, WDR45B, WLS, WNT5A, XCL2, XPOT, YBX2, YTHDF1, ZC3HAV1, ZFHX4, ZNF165, ZNF250, ZNF518A, ZNF706, ZWINT
